Paper: PMC128921
Source: Rummagene, which extracts columns of genes from supplementary tables. Genes are given as human symbols even where the study used another organism, and not in the table's order.

Column: ar396.nxml--Gene_symbol
Caption: genetic mutations associated with human skeletal syndromes or predispositions to certain skeletal diseases (Table **1**)  Selected genes causal to skeletal diseases and disordersSOX9COL10A1COL2A1COL1A1COL1A2COL3A1COL5A2COL5A1COL9A2COL9A3COL11A1COL11A2MMP2FBN2MSX2DNASE1EXT1EXT2FBN1FGFR3FGFR1GH1GNAS1HSPG2HOXA11IL6MGPMITFRMRPPTHPTHR1FGFR2TGFB1PAX3HGDC2SLC26A2MEFVATP7BSEDLBTKHPRT1PRPS1SHOXRUNX2COMPSHHIHHCDKN1CGHRCTSKGDF5CASRPTCHVDRMATN3ROR2CTSCCLCN7NOGWISP3TNFRSF11ATYROBPPRG4TCIRG1EVCANKHFGF23ALX4SOST
Genes (69): ALX4 ANKH ATP7B BTK C2 CASR CCN6 CDKN1C CLCN7 COL10A1 COL11A1 COL11A2 COL1A1 COL1A2 COL2A1 COL3A1 COL5A1 COL5A2 COL9A2 COL9A3 COMP CTSC CTSK DNASE1 EVC EXT1 EXT2 FBN1 FBN2 FGF23 FGFR1 FGFR2 FGFR3 GDF5 GH1 GHR GNAS HGD HOXA11 HPRT1 HSPG2 IHH IL6 MATN3 MEFV MGP MITF MMP2 MSX2 NOG PAX3 PRG4 PRPS1 PTCH1 PTH PTH1R ROR2 RUNX2 SHH SHOX SLC26A2 SOST SOX9 TCIRG1 TGFB1 TNFRSF11A TRAPPC2 TYROBP VDR
